Paper: PMC8538754
Gene lists read by software from the paper's tables and supplementary files (Rummagene). Names were converted to human gene symbols, whatever the organism studied; row order is not kept.

Column: ijms-22-11220.nxml--Top_Hits_RFU_6000
Genes (7): PLEKHA8, MYLK, PQBP1, ATP4B, TP53, OR8D1, MAGEA4
